Gene lists read by software from the paper's tables and supplementary files (Rummagene). Names were converted to human gene symbols, whatever the organism studied; row order is not kept.

Genes (312): CXCL1, IFNG, WNT10A, NCF1, SLA2, IL6, IL2RA, LY75, POU2AF1, ARHGAP15, RNASE6, LCP2, CD6, SLA, IL7R, XCL1, PCOLCE2, CD1C, CYTIP, CXCL13, CYBB, NPY1R, STAP1, ADAMDEC1, CCL17, COL4A4, CXCR6, ZBED2, IL18, CCL2, BCL11B, NAPSA, PNOC, C1S, ERBB4, SELPLG, XCL2, CLEC4E, PLEK, NKG7, IL18RAP, IL1R2, SP140, PRF1, LAIR1, KLRD1, TASL, CARD11, CD5, FPR3, KLHL6, ZNF683, CCR7, IFI30, ALDH1A1, IFI44, MS4A4A, ART3, CCR2, PLA2G2A, VNN2, PTPN22, PYHIN1, IL2RB, UBASH3A, FDCSP, BTLA, APOBEC3G, CD52, RGL4, CCL13, DOK2, EMILIN2, CD72, ITM2A, LAG3, CH25H, PARVG, LCK, MARCO, CALHM6, PTPN7, APOL3, LPXN, RAC2, CLEC4A, PTGER4, PI16, GZMK, SIRPG, NCF2, CYP1B1, SAMD3, LILRB1, LTB, SPOCK2, GBP4, NCKAP1L, STAT4, CD28, CCL5, CCL11, APOBEC3H, CXCR3, PSMB9, BATF2, CD69, IRF4, FABP7, TNNT1, LAMP3, ZBTB32, SIT1, C11orf21, SLAMF7, HCLS1, DNAJC12, AIM2, VAV1, PLAC8, S100A9, CASP1, CD2, TBC1D10C, C3, CST9L, PSAT1, TFEC, HSD11B1, KLRK1, HAPLN3, MMP1, APBB1IP, PSTPIP1, FOXA1, GPR65, PRKCQ, P2RY10, BLK, WIPF1, IL21R, MNDA, IDO1, TNIP3, SLC1A3, CD96, TNFSF13B, RASSF4, TRIM22, IDO2, MMP12, TNFRSF17, JAML, ASB2, RGS18, HTRA4, GBP5, SASH3, SELL, SH2D1A, CD37, CD27, S100A8, GMFG, TBX21, TAGAP, NCF4, STC2, CD3D, CD38, CD48, CD79B, ARHGAP30, CD53, LAPTM5, CCR5, EVI2B, LRRK2, CD19, PVRIG, UBD, RIPOR2, HLA-B, GPR171, RUNX3, CLEC4D, SRARP, IKZF1, FCRLA, SAMD9L, CORO1A, TNFRSF9, CXCL11, GBP1, ZBP1, SLAMF1, PTPRC, AOAH, CLSTN2, TOX, EPSTI1, KLRB1, SRGN, TLR8, BTK, TLR1, XAF1, SELE, ST8SIA1, PTPRCAP, CHIT1, MS4A6A, RTP4, FGL2, THEMIS2, WDFY4, IL10RA, S100B, FAM20A, IL12RB2, TIGIT, ITGB2, MS4A1, GPR18, FERMT3, CPVL, BANK1, BIN2, CD84, EVI2A, GZMB, PRKCB, GNLY, SUCNR1, TIMD4, LAT, SLC6A4, G0S2, ZNF831, NKAIN1, LYZ, IFI44L, EEF1A2, CSTA, GIMAP2, CST7, ARHGAP9, TRAT1, NLRC4, KCNJ3, APOC1, RCSD1, COL6A6, TAP1, JAKMIP1, PTAFR, GFI1, CD274, INKA1, GGTA1, DOCK2, CXCL9, VCAM1, SLCO2B1, STX11, ITK, MCOLN2, ACSL5, CTSS, PIK3CG, CCL7, LAIR2, PDCD1, CD3G, CRTAM, LGALS2, IL2RG, MMP3, TNFRSF1B, CLIC2, LAX1, AIF1, LILRA4, CD247, FYB1, PLA2G7, ICOS, TRAF3IP3, STAT1, GPR183, FASLG, PROM1, CD74, AGR3, KLHDC7B, APOBEC3A, IL7, EOMES, BCL2A1, SLFN11, S1PR4, SLC39A6, SH2D2A, AQP9, SAMSN1, LONRF2, DENND1C, GZMH, BIRC3, ITGAL, ESR1, RARRES1
Column: medi-99-e19561-s001.xlsx-l-vs-h_limma_Dif-row_names_tT
Caption: Supplemental Digital Content

Genes (253): SLA, GBP4, ITGAL, TLR8, CLSTN2, FERMT3, CTSS, SELPLG, SH2D1A, SIRPG, MNDA, PTPRC, SELE, PYHIN1, TBC1D10C, PIK3CG, CCL5, TAP1, CD74, DOK2, FYB1, TASL, IL7, CYTIP, CRTAM, BATF2, GGTA1, BTLA, CORO1A, DENND1C, GPR18, KLRD1, STAT4, HLA-B, RAC2, LILRA4, INKA1, CXCL13, XAF1, GZMH, CD6, GBP1, LILRB1, PVRIG, MS4A6A, XCL1, STAP1, TRIM22, CCL2, IKZF1, S100A8, CD3G, AIM2, TOX, S100B, STX11, EPSTI1, MS4A1, ITGB2, SP140, ACSL5, S100A9, CCL11, CD96, PTGER4, KLRK1, VNN2, APOBEC3A, NCF4, CD37, VCAM1, S1PR4, PARVG, PLA2G7, IL2RA, SH2D2A, ZNF683, KLHDC7B, GMFG, PTPN22, PSTPIP1, CASP1, CD247, BTK, SRGN, CCL7, GBP5, NAPSA, PLAC8, LAPTM5, BIRC3, IFNG, MS4A4A, PRKCQ, NLRC4, FPR3, LAMP3, LAIR2, SAMD9L, IL12RB2, AQP9, CST7, LPXN, NCKAP1L, CD274, LGALS2, CXCR3, CALHM6, RGL4, THEMIS2, C3, PLEK, DOCK2, IL7R, RIPOR2, NCF1, ZBED2, ASB2, SAMD3, FGL2, BIN2, CD69, BCL11B, CD84, C11orf21, GIMAP2, SAMSN1, TRAT1, ZBTB32, HSD11B1, EOMES, GZMK, RARRES1, CD28, EVI2B, WDFY4, IFI30, TNFRSF9, ITK, STAT1, LYZ, PTAFR, CD48, GPR183, LCK, ICOS, POU2AF1, LAT, RTP4, SELL, SLAMF7, TRAF3IP3, SPOCK2, GZMB, IL10RA, LY75, CCR2, ARHGAP15, PRKCB, ZBP1, UBASH3A, TFEC, CPVL, HAPLN3, NCF2, EMILIN2, TNFSF13B, CD38, APBB1IP, LTB, P2RY10, ARHGAP9, SASH3, CYBB, IL18RAP, AIF1, IL6, LRRK2, CXCL9, CD3D, CD79B, CXCL11, SIT1, CD72, WNT10A, ADAMDEC1, TIGIT, CD52, GPR171, UBD, TBX21, GFI1, CCR7, RCSD1, IL18, IL2RB, RNASE6, IFI44, PDCD1, ARHGAP30, LCP2, IFI44L, APOBEC3H, CLEC4A, FASLG, FABP7, AOAH, PSMB9, LAG3, HTRA4, IL1R2, PTPN7, ZNF831, MARCO, FAM20A, XCL2, SUCNR1, TNIP3, CARD11, SLA2, ITM2A, CD2, GPR65, TNFRSF1B, IL2RG, CD5, NKG7, CLEC4E, CCR5, SLAMF1, IDO1, TAGAP, TIMD4, LAX1, PTPRCAP, BCL2A1, IDO2, CCL13, JAML, MCOLN2, KLRB1, WIPF1, APOL3, RGS18, RUNX3, APOBEC3G, LAIR1, PRF1, CD53, GNLY, CXCL1, KLHL6, HCLS1
Column: medi-99-e19561-s002.xlsx-456-Terms
Caption: Supplemental Digital Content

Paper: PMC7220520
